Paper: PMC11339184
Source: Rummagene, which extracts columns of genes from supplementary tables. Genes are given as human symbols even where the study used another organism, and not in the table's order.

Column: 423_2024_3451_MOESM1_ESM.docx-0-Oncology_II
Genes (72): ABL1 ANXA1 CA9 CCN1 CD160 CD207 CD27 CD48 CD70 CDKN1A CEACAM1 CEACAM5 CPE CRNN CTSV CXCL13 DLL1 EGF EPHA2 ERBB2 ERBB3 ERBB4 ESM1 FADD FASLG FCRLB FGFBP1 FLT4 FOLR1 FOLR3 FURIN GPC1 GPNMB GZMB GZMH ICOSLG IFNGR1 IGF1R ITGAV ITGB5 KITLG KLK11 KLK13 LY9 LYN LYPD3 MIA MSLN NECTIN4 PODXL PPY RET RSPO3 S100A11 S100A4 SCAMP3 SDC1 SEZ6L SPARC TCL1A TFPI2 TGFBR2 TLR3 TNFRSF19 TNFRSF4 TNFRSF6B TNFSF13 TXLNA VIM WFDC2 WIF1 XPNPEP2

Column: 423_2024_3451_MOESM1_ESM.docx-0-Inflammation
Genes (68): ADA ARTN AXIN1 CCL13 CCL19 CCL2 CCL20 CCL23 CCL25 CCL28 CCL3 CCL4 CCL7 CCL8 CD244 CD274 CD40 CD5 CD6 CD8A CDCP1 CSF1 CST5 CX3CL1 CXCL1 CXCL10 CXCL11 CXCL5 CXCL6 CXCL8 CXCL9 DNER FGF19 GDNF IFNG IL10RA IL10RB IL12B IL13 IL17A IL17C IL18 IL2 IL20RA IL2RB IL33 IL4 IL7 KITLG LIF LIFR LTA MMP10 NGF NRTN NTF3 OSM S100A12 SIRT2 SLAMF1 SULT1A1 TNF TNFRSF11B TNFRSF9 TNFSF11 TNFSF12 TNFSF14 TSLP

Column: 423_2024_3451_MOESM1_ESM.docx-0-Immune_Response
Genes (87): ARNT BACH1 BIRC2 BTN3A2 CD28 CD83 CDSN CKAP4 CLEC4A CLEC4C CLEC4D CLEC4G CLEC6A CLEC7A CNTNAP2 CXADR CXCL12 DAPP1 DCBLD2 DCTN1 DFFA DGKZ DPP10 EDAR EGLN1 EIF4G1 EIF5A FAM3B FCRL3 FCRL6 FGF2 FXYD5 GALNT3 GLB1 HCLS1 HEXIM1 HNMT HSD11B1 ICA1 IFNLR1 IL12RB1 IRAK1 IRAK4 IRF9 ITGA11 ITGA6 ITGB6 ITM2A JUN KLRD1 KPNA1 KRT19 LAG3 LAMP3 LILRB4 LY75 MASP1 MGMT MILR1 NCR1 NF2 NFATC3 NTF4 PADI2 PIK3AP1 PLXNA4 PPP1R9B PRDX1 PRDX3 PRDX5 PRKCQ PSIP1 PTH1R RIGI SH2B3 SH2D1A SIT1 SPRY2 SRPK2 STC1 TANK TPSAB1 TRAF2 TREM1 TRIM21 TRIM5 ZBTB16

Column: 423_2024_3451_MOESM1_ESM.docx-1-Panel_name_Protein_name
Genes (57): BACH1 BTN3A2 CCL20 CD160 CD27 CD48 CD70 CD83 CDCP1 CKAP4 CLEC4D CLEC4G CXCL1 CXCL13 CXCL6 CXCL8 DFFA DLL1 EIF4G1 EPHA2 ERBB3 FCRL6 FCRLB FLT4 FURIN GDNF GZMH HEXIM1 IFNLR1 IL12RB1 IL7 IRF9 KLRD1 LAG3 LILRB4 LY9 MGMT MILR1 NCR1 RIGI S100A11 S100A12 SDC1 SH2D1A SIT1 SLAMF1 STC1 TGFBR2 TNFRSF4 TNFRSF6B TNFRSF9 TNFSF13 TREM1 TRIM21 TXLNA VIM WFDC2
